Paper: PMC7454693
Gene lists read by software from the paper's tables and supplementary files (Rummagene). Names were converted to human gene symbols, whatever the organism studied; row order is not kept.

Column: jiaa486_suppl_supplementary_table_1_and_2.xlsx-Sheet1-Unnamed_29; jiaa486_suppl_supplementary_table_1_and_2.xlsx-Sheet1-Unnamed_30
Caption: PBMCs at 3 dpi, but no viral copies were detected (Figure 2C and 2D, **Supplementary Table 1**)  Click here for additional data file
Genes (58): DHX58, CXCL10, IFIT3, SIGLEC1, HERC5, GIMAP1, IFI6, ISG15, APOBEC3A, IFIH1, XAF1, IFI44, MX1, IRF7, ADGRG3, DYSF, SDC3, OCIAD2, PPA1, BAK1, OAS1, IFIT5, APOBEC3B, LPL, UBQLNL, C1QB, ABCA6, OAS2, SUCNR1, OAS3, IFIT1, RNF213, IFIT2, PTGIR, IFI44L, KCTD14, STAT1, SAMD4A, DDX60, RSAD2, FBXO39, HERC6, CMPK2, GP1BB, P2RY12, APOL6, TMPRSS2, PML, ART3, ANXA10, MX2, FAM216B, OASL, IFI27, GIMAP4, EPSTI1, C1QA, SECTM1
